Paper: PMC4636226 (part 18 of 18)
Source: Rummagene, which extracts columns of genes from supplementary tables. Genes are given as human symbols even where the study used another organism, and not in the table's order.

Column: pone.0141171.s004.xls-Genes_UP_mRNA-Unnamed_26
Genes (135): ANTKMT, APOBEC3C, APOBEC3G, ATP5MF, ATP5MK, ATP5PF, B3GNT2, BST2, C12orf75, CD38, CD69, CD8A, CD8B, CD8B2, CHI3L2, CHST12, CKLF, CKS2, CMC1, CMPK2, COX7A2, CRELD2, CSRNP1, CST7, CTSW, CXXC5, DDIT4, DHFR, DNAJB11, DNAJC1, DUSP1, DUSP2, DUSP5, DYNLL1, EAF2, ENO3, FABP5, FBXO6, FCRL3, FCRL6, FKBP11, FKBP2, FOS, GNLY, GZMA, GZMH, GZMK, GZMM, H1-2, HBG2, HLA-A, HLA-F, HSP90B1, ID2, IDH2, IFI27, IFI35, IFI44L, IFI6, IGLL5, IMMP1L, ISG15, ISG20, ITM2C, JCHAIN, JUN, JUNB, LAG3, LAMP3, MCM4, MIF, MX1, MXRA7, MYDGF, MYL6B, MZB1, NAA38, NDUFB6, NDUFS6, NFIL3, NKG7, NME1, NME1-NME2, NQO2, NUDT1, NUDT2, OASL, OSM, P2RX5, PATL2, PDLIM1, PHPT1, PLPP5, PLSCR1, PMAIP1, PPIB, PPP1R15A, PRDX4, PRDX5, PRSS23, PTGER4, PTMS, PTTG1, RGS1, RHOB, ROMO1, RRM2, SCAND1, SDF2L1, SEC11C, SELENOH, SGK1, SKA2, SLAMF7, SNRNP25, SOCS1, SOCS3, SPATS2L, SPCS2, SSR3, STT3A, SUB1, TCL1A, TENT5C, TIGIT, TMEM208, TUBB4B, TXNDC15, TXNDC17, TXNDC5, TXNRD2, UBE2S, UQCRQ, USP18, ZCRB1

Column: pone.0141171.s004.xls-Genes_UP_mRNA-Unnamed_27
Genes (56): ABCA7, AZU1, BCL11B, BCL3, CCNL1, CCNL2, CDK11A, CEMIP2, CHD1, CLK1, CSRNP1, CTSG, DACT1, DEFA3, DEFA4, DMTF1, ELANE, FOS, GADD45A, HLA-B, HLA-C, HLA-DRA, HLA-F, IFRD1, IRS2, JUN, JUNB, LIMK2, LYZ, MED17, MPO, MYB, NFKBIZ, NLRP1, NR4A2, OSM, PER1, PGGHG, PRPF38B, PRRC2C, PRTN3, RSRC2, RSRP1, S100A8, S100A9, S100B, SESN1, SGK1, SOCS1, SRGN, TAMALIN, UBR5, UHRF2, WHAMM, ZC3H12A, ZNF331

Column: pone.0141171.s004.xls-Genes_UP_mRNA-Unnamed_28
Genes (64): A1BG, ACTN1, ADTRP, ANTKMT, AZU1, CCNL1, CD55, CD79B, CD8B2, CEMIP2, CENPK, CISH, CLK1, CSRNP1, CTSG, DACT1, DEFA3, DEFA4, DUSP1, ELANE, FAM13A, FOS, GADD45A, GPR171, HBA1, HBA2, HBB, HBG2, HLA-C, HLA-DRA, HLA-F, IFI27, IFNGR2, IFRD1, IL2RA, JUN, JUNB, LYZ, MPO, MYB, NFKBIZ, NR4A2, OSM, PDE4B, PER1, PIM1, PRTN3, RHOH, S100A8, S100A9, SELENOH, SESN1, SGK1, SH3YL1, SOCS1, SOCS2, SRGN, TAMALIN, TCL1A, TRAT1, UGCG, YBEY, ZNF331, ZNF585A

Column: pone.0141171.s004.xls-Genes_UP_mRNA-Unnamed_29
Genes (54): A1BG, ABCA7, ADTRP, ANTKMT, AZU1, CCNL1, CD8B2, CENPK, CISH, CLK1, CSRNP1, CTSG, DACT1, DEFA3, DEFA4, DUSP1, ELANE, FOS, GADD45A, GPR171, HBA1, HBA2, HBB, HBG2, HLA-B, HLA-C, HLA-DRA, HLA-F, IFNGR2, IFRD1, JUN, JUNB, LYZ, MPO, MYB, NFKBIZ, NR4A2, OSM, PDE4B, PER1, PRTN3, RSRP1, S100A8, S100A9, S100B, SESN1, SGK1, SH3YL1, SOCS1, SOCS2, TAMALIN, TCL1A, UGCG, UHRF2

Column: pone.0141171.s004.xls-Genes_UP_mRNA-Unnamed_31
Genes (115): ABHD17B, ADGRE5, ADGRG1, APOBR, ARB2A, AZU1, BACH1, BACH2, CCR4, CD300A, CD68, CD83, CDKN1C, CFD, CHPT1, CMC1, CNOT6L, CPQ, CREM, CSF1R, CST3, CTSG, CTSS, CUX1, CX3CR1, DCTN6, DEFA3, DEFA4, DYNLT1, ELANE, FBXL3, FBXO32, FCER1A, FCER1G, FCGR3A, FCGR3B, FCN1, FCRL6, FGFBP2, FGL2, FGR, FHL1, FOSL2, G3BP2, GNS, GPR132, GRN, HBA1, HBA2, HBB, HCK, HIF1A, HLA-B, HLA-DQA1, HLA-DQB1, HLA-DRA, HLA-DRB1, HLA-DRB5, HMOX1, HOPX, IFNGR1, IL2RB, ITGAM, KIAA0930, KLHL24, KLRD1, KLRF1, KRT1, LYN, LYZ, METRNL, MPO, MS4A7, NAMPT, NFE2L2, NR1D1, NR4A2, NSG1, OPA1, PAFAH1B2, PASK, PDE4D, PFKFB3, PIAS1, PIK3AP1, PIK3R1, PPP1CB, PRSS23, PRTN3, PSAP, RHOC, RNF125, RNF130, RORA, RPS26, S100A8, S100A9, S1PR5, SAMSN1, SC5D, SDCBP, SERINC1, SERPINA1, SLC25A37, SLC2A3, SPI1, SPON2, SRGN, TGFBR2, TGFBR3, TRMO, TTC38, TYROBP, VPS37B, ZNF331

Column: pone.0141171.s004.xls-Genes_UP_mRNA-Unnamed_32
Genes (310): AAMP, AARS1, ABCF2, ABRACL, ACTL6A, ACTN1, ACTR3, ADTRP, AGAP2, AHSA1, AK5, AKR7A2, ALDH18A1, ANAPC7, ANKZF1, ANXA2R, ARFRP1, ARMH1, ARPC5, ATP1A1, ATP6V0E1, BANF1, BRD7, BRD8, BTN3A2, BZW2, C19orf25, C1orf162, CASP6, CBX1, CCDC97, CCT5, CCT8, CD27, CD3G, CD55, CDCA7L, CDIP1, CDK2AP2, CDK4, CENPK, CFAP298, CHI3L2, CISH, CITED4, CLNS1A, CLPTM1L, CNDP2, CNN2, COA3, COG4, COPB2, COPS7B, CREBL2, CRLS1, CSTB, CTDP1, CYBC1, DACT1, DALRD3, DBP, DCXR, DDX19A, DDX41, DENND2D, DENR, DEXI, DMAC1, DNAJA3, DNLZ, DPP4, DPY30, DRC2, DYNC1I2, DYNLL1, ECHDC1, EFCAB14, EGLN2, EIF2S3, EIF4E3, ELP3, EPHX2, EPRS1, ERAP1, ERAP2, ESYT1, EXOSC1, EXOSC5, EXOSC7, FAM13A, FARSA, FCMR, FGL2, FHIT, FLI1, FLYWCH2, FN3KRP, GALT, GAMT, GART, GATD3, GBP5, GCN1, GCSAM, GDI2, GIMAP1, GIMAP2, GIMAP4, GIMAP5, GIMAP6, GIMAP7, GLG1, GLRX, GLYR1, GMPR2, GNPDA1, GOT2, GPR171, GRAMD1A, HACL2, HADH, HDAC2, HDDC3, HDGFL2, HDHD2, HLA-A, HLA-B, HMOX2, HPF1, HSD17B4, HSPA8, HSPH1, IARS2, ICAM2, IL24, IL7R, IMMT, IMPDH2, ING4, INTS8, IPO7, IRF2, IRF3, ITGA6, ITK, KCNAB2, KLRK1, KTN1, LARS1, LBH, LDLRAP1, LIMS1, LINS1, LPAR6, LPXN, M6PR, MAN1C1, MAN2C1, MARCKSL1, MARK2, MCM3, MED16, METTL5, MFSD1, MITD1, MPHOSPH6, MPI, MRPL24, MRPS26, MRPS31, MRPS6, MTIF3, MYC, NASP, NBR1, NCAPD2, NCKAP1L, NDFIP1, NDUFA8, NDUFAF3, NEK7, NME4, NNT, NOSIP, NPTN, NSMCE1, NUDT2, OCEL1, OSGEP, OXNAD1, PA2G4, PARP4, PCED1B, PCID2, PCMT1, PDE6D, PDHA1, PIH1D1, PIM1, PKIA, PLEKHB1, PLPBP, PPID, PPWD1, PREB, PRKACB, PRMT2, PSD4, PSMA5, PTGER2, PTPRC, PYCR2, RAB10, RAC2, RALBP1, RASAL3, RBM14, RBM6, RDH11, RETREG1, RGS14, RIC8A, RINL, RMND5B, RNF157, RPA2, RPS17, RPUSD3, RUVBL1, RUVBL2, S100B, SAE1, SAMM50, SARS1, SDHAF3, SEC14L2, SELL, SELPLG, SERINC3, SETD3, SH2D3C, SHISAL2A, SIGMAR1, SIRPG, SLAMF6, SLC12A7, SLC25A11, SLC40A1, SLC71A2, SMIM11, SNX1, SP110, SPOUT1, STARD5, STAT2, STK16, STMN1, STT3A, STYX, SUCLG1, SUGP1, SUSD3, TALDO1, TBCD, TBL3, THEM4, THOC6, TIMM13, TMEM128, TMEM141, TMEM14C, TMEM218, TMEM250, TMIGD2, TNFSF10, TOP2B, TRABD2A, TRADD, TRAF3IP3, TRAPPC12, TRMT2A, TRPV2, TSC22D4, TSPAN31, TWF2, UBASH3A, UBL7, UBR4, UCP2, UGP2, UNC45A, USO1, UTP6, VASP, VIPR1, VKORC1, VPS35, VPS72, VRK3, WASHC3, WBP1L, WDR18, WDR6, WDR74, WRNIP1, XRCC1, XRCC5, ZC3H4, ZNF559, ZNF638
